Gene lists read by software from the paper's tables and supplementary files (Rummagene). Names were converted to human gene symbols, whatever the organism studied; row order is not kept.

Genes (5): ACAN SOX9 COL2A1 MMP13 GAPDH
Column: mmr-17-03-4415.nxml--Gene
Caption: Co., Ltd., Dalian, China, according to the manufacturer's protocol. Primer sequences are provided in **Table I**  Primer sequences for reverse transcription-quantitative polymerase chain reactionSOX9COL2A1ACANMMP13GAPDH

Paper: PMC5802215
